Source: Rummagene, which extracts columns of genes from supplementary tables. Genes are given as human symbols even where the study used another organism, and not in the table's order.

Genes (13): CACNA1C CCL20 CSF2 CXCL8 DLX1 EVI2A FGG FOXS1 GAPDH GNG4 MED29 S1PR1 TFF3
Column: med-2023-0690.nxml--Genes
Caption: 300 DGs used for qPCR validation. The FPKM and FC values are presented in **Table 2**  Fold changes of 12 randomly selected genes among top 300GBC-SDCCL20CSF2S1PR1TFF3FOXS1FGGCACNA1CEVI2ADLX1GNG4MED29CXCL8

Genes (12): CACNA1C CCL20 CSF2 CXCL8 DLX1 EVI2A FGG FOXS1 GNG4 MED29 S1PR1 TFF3
Column: med-2023-0690.nxml--Gene_ID; med-2023-0690.nxml--Gene_name

Paper: PMC10541806
